Paper: PMC10083368 (part 2 of 6)
Source: Rummagene, which extracts columns of genes from supplementary tables. Genes are given as human symbols even where the study used another organism, and not in the table's order.

Column: Table_6.xlsx-Supplementary_Table4_KEA_MPA_vs-name
Caption: ( Supplementary Figure 2A ). Kinases predicted to regulate DEGs were also defined ( **Supplementary Table 6**)  Kinases predictive of regulating the MPA gene expression signature according to the KEA  Click here for additional data file
Genes (183): ABL1, ABL2, AKT1, AKT2, AKT3, ALK, ARAF, ATM, ATR, AURKA, AURKB, BMPR1B, BMX, BRD2, BRSK2, BTK, CAMK2A, CAMK2D, CAMK4, CCND1, CDC42BPB, CDC7, CDK1, CDK13, CDK2, CDK20, CDK3, CDK4, CDK5, CDK6, CDK7, CDK8, CDK9, CDKN1B, CHEK1, CHEK2, CHUK, CSK, CSNK1A1, CSNK1D, CSNK1E, CSNK1G1, CSNK2A1, CSNK2A2, CSNK2B, DAPK1, DMPK, DYRK1A, DYRK1B, DYRK2, DYRK3, EEF2K, EGFR, EIF2AK2, EP400, EPHB2, ERBB2, FGR, FLT1, FRK, FYN, GRK2, GRK6, GSK3A, GSK3B, GTF2F1, HCK, HIPK1, HIPK2, HSPB8, IGF1R, IKBKB, IKBKE, INSR, ITK, JAK1, JAK2, JAK3, KDR, LCK, LYN, MAP2K1, MAP2K2, MAP2K3, MAP2K4, MAP2K7, MAP3K1, MAP3K10, MAP3K14, MAP3K3, MAP3K4, MAP3K5, MAP3K6, MAP3K7, MAP3K8, MAPK1, MAPK10, MAPK11, MAPK12, MAPK13, MAPK14, MAPK15, MAPK3, MAPK7, MAPK8, MAPK9, MAPKAPK2, MELK, MINK1, MKNK1, MOK, MTOR, MYLK, NEK2, NEK6, NLK, NTRK2, NTRK3, PAK1, PAK2, PAK3, PAK5, PBK, PCNA, PDGFRB, PIK3CG, PIM1, PIM2, PIM3, PKD1, PKN3, PLK1, PLK2, PLK3, PNCK, PRKAA1, PRKAA2, PRKACA, PRKACB, PRKCA, PRKCB, PRKCD, PRKCE, PRKCG, PRKCI, PRKCQ, PRKCZ, PRKD1, PRKD2, PRKDC, PRKG1, RAF1, RET, RIPK1, RIPK2, RIPK3, RPS6KA1, RPS6KA2, RPS6KA3, RPS6KA4, RPS6KA5, RPS6KB1, SCYL2, SGK1, SMG1, SRC, SRM, STK11, STRADA, TBK1, TGFBR1, TGFBR2, TLK1, TNK2, TRIM33, TRRAP, TSSK4, TTK, UHMK1, VRK1, WEE1, YES1, ZAP70

Column: Table_3.xlsx-Sheet_1-Gene_name
Caption: compared with that of matched healthy individuals yielding 1,319 DEGs ( Figure 2A ; **Supplementary Table 3**)  Differentially expressed genes resulted from the comparison of the whole blood transcriptome of patients with GPA versus healthy individuals  Click here for additional data file
Genes (1094): ABCA7, ABCB4, ABCC6, ABCE1, ABCG1, ABHD16A, ABHD4, ABI2, ABLIM1, ABTB1, ACADSB, ACSL1, ACSL6, ACVR2A, ACVR2B, ACYP1, ADAMTSL4, ADAR, ADCY4, ADGRD1, ADGRE3, ADGRE5, ADGRG1, ADGRG3, ADTRP, AEBP1, AFF3, AGRN, AHI1, AIM2, AKAP1, AKT3, ALDH3B1, ALDH5A1, ALKBH2, ALOX15B, ALOX5, ALOX5AP, ALPK1, ALPL, AMIGO2, AMMECR1, ANGPT1, ANK3, ANKRD22, ANKS1A, ANXA11, AP5B1, APCDD1, APH1B, APMAP, APOBEC3A, APOBR, APOL1, APOL2, APOL4, APOL6, AQP3, AQP9, ARAP3, ARHGAP9, ARHGEF40, ARL10, ARMC12, ARMCX2, ARMCX4, ASF1A, ASL, ASPRV1, ATF3, ATG16L2, ATG2A, ATG4C, ATG9A, ATP8B2, AXIN2, AZIN2, B4GALNT4, B4GALT5, B4GAT1, BACE1, BACE2, BACH2, BAIAP3, BANK1, BATF2, BCAS4, BCL11A, BCL11B, BCL2, BCL7A, BEND5, BEST1, BEX2, BEX4, BHLHE41, BICD1, BIRC3, BLNK, BMI1, BOD1, BORCS8, BTF3L4, BTN3A1, BTNL9, C10orf105, C14orf132, C1QA, C1QB, C1QC, C1R, C1RL, C2orf92, C3orf62, C5AR2, C5orf63, C9orf40, CA13, CA4, CABIN1, CABP7, CACNA1E, CACNA1F, CACNA1I, CACNB4, CADM1, CALCOCO1, CALD1, CALHM6, CAMK4, CAMKK1, CAMKK2, CAMSAP2, CASP4, CASP5, CATSPER2, CBR3, CCDC17, CCDC50, CCDC9B, CCND3, CCNG1, CCNJL, CCR7, CD160, CD177, CD1C, CD200, CD200R1, CD274, CD28, CD300A, CD40LG, CD53, CD55, CD59, CD72, CD79B, CDC42SE1, CDR2, CEACAM1, CEACAM4, CEBPB, CEBPD, CELF2, CELSR1, CENPH, CEP57L1, CEP70, CEP72, CFAP44, CFAP45, CFAP58, CFAP92, CFL2, CHI3L1, CHKA, CHML, CHRNA10, CHST15, CHST7, CLCN4, CLEC4E, CMPK1, CMPK2, CMTM8, CNKSR2, CNR2, CNST, CNTNAP2, COBLL1, COL18A1, COL4A3, COL7A1, COL9A2, CPM, CPPED1, CPQ, CPSF6, CPT1B, CR2, CRACDL, CREBL2, CRISPLD2, CSF3R, CSRNP1, CUBN, CXCL10, CXCL16, CXCL8, CXCR1, CYB5R5, CYP4V2, CYREN, DAAM2, DACT1, DAPK2, DBNDD1, DCAF16, DCHS1, DCUN1D4, DDHD2, DDI2, DDIT4, DDX60, DENND11, DENND3, DENND5B, DGAT2, DHRS12, DHRS9, DHX34, DIMT1, DIP2C, DNAAF10, DNAAF2, DNAH17, DNAJB5, DNAJC10, DNASE1L3, DOC2B, DOCK7, DOCK9, DPEP2, DPH5, DPP4, DPYSL4, DRC8, DRICH1, DTX1, DUSP1, DYNC2I1, DYNLT3, DYRK2, DYSF, E2F5, EBF1, ECHDC3, EDAR, EEF1AKMT2, EEF1B2, EEIG1, EFCAB12, EGLN2, EID1, EID2, EIF2AK2, EIF3J, ELMO2, EML6, ENTPD2, EPHA4, EPHB1, EPHX2, EPSTI1, ERCC8, ERGIC1, ERLIN1, ETV7, EXD2, EXTL3, F12, FAM117B, FAM153A, FAM171A1, FAM216A, FAM3C, FAM53C, FANCA, FAR2, FBLN7, FBXL16, FBXO2, FBXO6, FCER1A, FCGR1A, FCGR3A, FCGR3B, FCRL1, FCRL2, FCRL6, FCRLA, FFAR2, FGD3, FGR, FHIT, FIGNL1, FKBP5, FKBP9, FKTN, FLT1, FLT3, FMNL2, FOXO1, FOXRED2, FPR1, FRA10AC1, FRAT1, FRMD3, FSD1, FUT8, FXYD7, G6PD, GAA, GAB2, GABARAP, GABPB2, GALNT14, GAS7, GATM, GBA1, GBP1, GBP2, GBP4, GBP5, GBP6, GCFC2, GCNT2, GCNT4, GCSAM, GFOD1, GGTA1, GHRL, GLI1, GLT1D1, GMIP, GNB5, GNG11, GNS, GOLT1B, GPA33, GPAM, GPATCH11, GPER1, GPR108, GPR141, GPR183, GPRASP1, GRAMD1A, GRAMD1B, GRB10, GRIN3A, GRINA, GRPEL2, GSN, GTF3C4, GTPBP3, H2BC12, H2BC5, H4C5, H4C8, HABP4, HACE1, HAL, HAS1, HAUS4, HBZ, HCLS1, HDAC9, HELZ2, HEMGN, HERC5, HEY1, HFE, HHAT, HLA-B, HLA-C, HLA-DOA, HLA-E, HLA-G, HNRNPA1L2, HNRNPH1, HOMER2, HOOK1, HPCAL4, HRH2, HROB, HSF2, ICAM3, ID3, IDUA, IFI16, IFI44, IFI44L, IFIH1, IFIT1, IFIT2, IFIT3, IFIT5, IFITM1, IFITM2, IFITM3, IFNLR1, IFT56, IFT80, IKBKG, IL13RA1, IL18R1, IL18RAP, IL1R2, IL7R, IMMP1L, IMMP2L, IMPDH1, INHBB, INKA2, INPP4B, INPP5D, INPP5F, IQCN, IRAG1, IRAK3, IRF1, IRF2BP2, IRF4, IRF9, ISG20, ISL2, ITGA3, ITGA5, ITGA6, ITGA7, ITGAD, ITGAX, ITGB3BP, ITPK1, ITPKC, ITPRIP, JAM3, JDP2, KALRN, KANTR, KBTBD8, KCNB1, KCND1, KCNE1, KCNJ15, KCNMA1, KCNN4, KDM4B, KIAA0319L, KIAA0513, KICS2, KIF27, KIF5C, KIR2DL1, KIR2DL3, KIR2DS4, KIR3DL1, KIR3DL2, KLF8, KLHL14, KLHL21, KLHL3, KLRD1, KNSTRN, KPNA5, KRIT1, KRR1, LAMA5, LAMC1, LAMP3, LAP3, LAPTM4B, LARGE2, LBH, LCN8, LCORL, LEF1, LGALS9, LGMN, LILRA2, LILRA4, LILRB3, LILRB5, LIMK2, LINGO3, LIPM, LIPN, LIPT1, LMO7, LMTK1, LNX2, LPAR1, LPAR2, LRCH4, LRG1, LRIG1, LRP10, LRRC25, LRRN3, LRWD1, LSR, LTB4R, LTBP3, LTK, LXN, LY6G5B, LYPLAL1, LYRM7, MACROD2, MACROH2A2, MAD2L1, MAGEF1, MAL, MALT1, MAN1C1, MAN2A2, MAOA, MAP3K21, MAP3K3, MAP4K3, MAPDA, MAPKAPK2, MAST3, MAST4, MBD6, MBLAC2, MBNL2, MBOAT7, MCEE, MCF2L, MED21, MED25, MEF2C, MFHAS1, MGAT3, MICAL1, MICAL3, MINDY1, MIX23, MKNK1, MLKL, MLLT3, MMP25, MMP28, MMP9, MOB3B, MORC4, MOSMO, MPZL1, MRTFB, MS4A1, MSANTD3, MTCL2, MTMR3, MTX1, MTX2, MTX3, MVP, MX1, MX2, MYADM, MYC, MYO15B, MYO1F, MYO7B, N4BP3, NADK, NAP1L1, NAP1L3, NAPA, NAV1, NBEAL2, NBL1, NBPF15, NCF1, NDRG2, NDUFAF2, NDUFAF4, NDUFC2, NEDD9, NEFL, NELL2, NFAM1, NFXL1, NIBAN3, NIPA1, NIPAL2, NKD1, NLRC4, NLRC5, NLRP6, NMD3, NME8, NMI, NMT2, NOD2, NOG, NPR2, NR1D1, NR1D2, NR2C1, NR3C2, NRDC, NREP, NSFL1C, NT5DC4, NT5E, NTNG2, NUBPL, NUCB1, NUDCD2, NUDT16, NUP35, OAS3, OASL, OBSCN, OLAH, ORAI2, ORM1, ORM2, OS9, OSBPL10, OSGEPL1, OVGP1, P2RY10, P2RY13, P3H3, PAIP2B, PAM16, PANX2, PAPSS1, PAQR6, PARM1, PARP14, PARP9, PASK, PATJ, PAWR, PAX5, PCBP3, PCDH9, PDCD1LG2, PDE4D, PDE4DIP, PDE7A, PDE8A, PDIK1L, PDK3, PDLIM7, PDP2, PDZK1IP1, PEAK3, PER1, PER3, PFKFB2, PFKFB4, PGD, PGGHG, PGM2L1, PGS1, PHC2, PHF24, PHLDA1, PHOSPHO1, PIK3C2B, PILRA, PISD, PKIA, PKIG, PLA2G12A, PLAG1, PLAUR, PLBD1, PLCE1, PLCL1, PLD4, PLEKHB1, PLEKHG1, PLEKHG5, PLIN4, PLIN5, PLPPR2, PLSCR1, PLXNA1, PLXNA2, PLXNA3, PMEPA1, PML, PNOC, POLB, POLR2M, POU6F1, PPL, PPM1F, PPP1R14B, PPP1R15A, PRAG1, PREX1, PRKCA, PRKCZ, PRKD2, PRMT5, PRR33, PRRT1, PRXL2A, PSIP1, PSTPIP2, PTAFR, PTK2, PTPRK, QSOX1, QSOX2, QTGAL, RAB24, RAB30, RAB36, RAB3D, RAB43, RAB4B, RADX, RALB, RALGAPA2, RALGPS2, RAP1GAP, RAPGEF6, RARA, RASGEF1A, RASGRF2, RASGRP4, RBCK1, RBM26, RBPMS2, RCAN3, RCN3, RDH5, REC8, REM2, REPS2, RFX2, RFX7, RFXAP, RGCC, RGL2, RGMB, RHBDF2, RHOBTB2, RIC3, RIGI, RIN3, RIPK3, RIPOR2, RMI2, RNASE3, RNF122, RNF157, RNF175, RNF213, RNF217, RNF31, RPGRIP1, RPL21, RPL22, RPL35A, RPL39, RPL7, RPL9, RPS3A, RPS6KA1, RPS7, RRP15, RSAD2, RSL24D1, RSPH14, RTF2, RTKN2, SALL2, SAMD9L, SAPCD2, SAT1, SAV1, SBNO2, SCAMP5, SCART1, SCO2, SDK2, SDR42E1, SEC61A2, SECTM1, SEL1L3, SELL, SELPLG, SEMA4A, SERPINA1, SERPING1, SERTAD2, SESN3, SGCB, SGK1, SH2D3C, SH3PXD2A, SH3RF1, SH3YL1, SHISA4, SHISA5, SHKBP1, SIGLEC14, SIPA1L1, SIPA1L2, SIRPB1, SIRPB2, SIRPD, SLA, SLAMF8, SLC11A1, SLC16A3, SLC18B1, SLC1A3, SLC22A14, SLC25A36, SLC29A2, SLC31A2, SLC33A1, SLC35E3, SLC36A1, SLC39A10, SLC39A8, SLC43A2, SLC44A2, SLC45A4, SLC49A3, SLC4A10, SLC5A9, SLC68A1, SLC7A6, SLC9A8, SLC9B2, SLCO3A1, SMAP2, SMPDL3B, SMTNL1, SNX22, SNX32, SOCS1, SOFU1, SORT1, SOX4, SOX8, SP110, SP140, SPAG16, SPATA6, SPATS2L, SPDYE3, SPIB, SPIN3, SPTLC2, SPX, SRGAP2, SRGAP2B, SRGAP2C, SRGAP3, SRSF8, ST6GALNAC2, STAT1, STAT2, STIMATE-MUSTN1, STRBP, STS, STXBP4, SUN1, SUSD2, SUSD3, SVIP, SWAP70, SYNJ2BP, SYNPO, SYTL3, TAF4B, TAF9B, TAGLN2, TAMALIN, TAP1, TAP2, TBC1D12, TBC1D4, TBC1D9, TBKBP1, TBL1XR1, TBX6, TBXAS1, TCEA1, TCF4, TCF7, TCIRG1, TEC, TEKTIP1, TESK2, TEX30, THAP2, THBS3, THNSL1, TIAM1, TIGD3, TKT, TLE2, TLR2, TLR5, TMA16, TMCC3, TMEM140, TMEM156, TMEM204, TMEM245, TMEM25, TMEM267, TMEM272, TMEM88, TMIGD3, TMLHE, TMPRSS13, TMT1B, TMTC2, TMUB2, TNFAIP6, TNFRSF13C, TNFRSF25, TNFSF10, TNFSF13, TNFSF14, TNK1, TNNT1, TOGARAM2, TOR1B, TP53I11, TPD52, TPST1, TPT1, TRABD2A, TRAF4, TRAF5, TRAFD1, TRANK1, TRAPPC14, TREM1, TREML2, TRIM2, TRIM21, TRIM22, TRIM25, TRIM27, TRIM5, TRIP10, TRMT10A, TRMT13, TRMT5, TROAP, TRPV4, TRUB1, TSC22D3, TSGA10, TSHZ2, TSPAN14, TSPAN18, TSPAN3, TSPEAR, TSPOAP1, TSPYL1, TTC12, TTC3, TTC32, TTC39C, TTLL4, TUBGCP5, TUFT1, TWNK, TWSG1, TXNDC12, TXNIP, TYW1, UBA2, UBE2L6, UNC13D, UPF1, UPF3A, USB1, USP18, UTP25, VAMP4, VMP1, VPS9D1, VSIG1, VSIG4, VSIR, WARS1, WAS, WDR36, WDR43, WDR89, WIPI1, WNT10A, WNT7A, XAF1, XKR8, XPO4, XPO6, YIPF3, YPEL4, ZBED3, ZBP1, ZBTB10, ZBTB16, ZBTB24, ZBTB25, ZBTB5, ZC2HC1A, ZC3H12D, ZC3H8, ZC3HAV1, ZCCHC18, ZCCHC2, ZDBF2, ZDHHC11B, ZDHHC18, ZDHHC19, ZDHHC23, ZFAND1, ZFHX3, ZFP14, ZFP28, ZFP30, ZFP62, ZIK1, ZMAT3, ZMYND15, ZNF10, ZNF121, ZNF175, ZNF22, ZNF248, ZNF253, ZNF256, ZNF268, ZNF283, ZNF329, ZNF331, ZNF354B, ZNF382, ZNF395, ZNF420, ZNF432, ZNF461, ZNF470, ZNF485, ZNF502, ZNF507, ZNF529, ZNF532, ZNF546, ZNF558, ZNF563, ZNF566, ZNF568, ZNF569, ZNF583, ZNF597, ZNF605, ZNF626, ZNF646, ZNF697, ZNF708, ZNF717, ZNF736, ZNF738, ZNF780B, ZNF837, ZNF84, ZNF880, ZNF891, ZNFX1, ZSCAN12, ZSWIM8, ZXDB

Column: Table_3.xlsx-Sheet_1-Gene_stable_ID
Genes (1098): ABCA7, ABCB4, ABCC6, ABCE1, ABCG1, ABHD16A, ABHD4, ABI2, ABLIM1, ABTB1, ACADSB, ACSL1, ACSL6, ACVR2A, ACVR2B, ACYP1, ADAMTSL4, ADAR, ADCY4, ADGRD1, ADGRE3, ADGRE5, ADGRG1, ADGRG3, ADTRP, AEBP1, AFF3, AGRN, AHI1, AIM2, AKAP1, AKT3, ALDH3B1, ALDH5A1, ALKBH2, ALOX15B, ALOX5, ALOX5AP, ALPK1, ALPL, AMIGO2, AMMECR1, ANGPT1, ANK3, ANKRD22, ANKS1A, ANXA11, AP5B1, APCDD1, APH1B, APMAP, APOBEC3A, APOBR, APOL1, APOL2, APOL4, APOL6, AQP3, AQP9, ARAP3, ARHGAP9, ARHGEF40, ARL10, ARMC12, ARMCX2, ARMCX4, ASF1A, ASL, ASPRV1, ATF3, ATG16L2, ATG2A, ATG4C, ATG9A, ATP8B2, AXIN2, AZIN2, B4GALNT4, B4GALT5, B4GAT1, BACE1, BACE2, BACH2, BAIAP3, BANK1, BATF2, BCAS4, BCL11A, BCL11B, BCL2, BCL7A, BEND5, BEST1, BEX2, BEX4, BHLHE41, BICD1, BIRC3, BLNK, BMI1, BOD1, BORCS8, BTF3L4, BTN3A1, BTNL9, C10orf105, C14orf132, C1QA, C1QB, C1QC, C1R, C1RL, C2orf92, C3orf62, C5AR2, C5orf63, C9orf40, CA13, CA4, CABIN1, CABP7, CACNA1E, CACNA1F, CACNA1I, CACNB4, CADM1, CALCOCO1, CALD1, CALHM6, CAMK4, CAMKK1, CAMKK2, CAMSAP2, CASP4, CASP5, CATSPER2, CBR3, CCDC17, CCDC50, CCDC9B, CCND3, CCNG1, CCNJL, CCR7, CD160, CD177, CD1C, CD200, CD200R1, CD274, CD28, CD300A, CD40LG, CD53, CD55, CD59, CD72, CD79B, CDC42SE1, CDR2, CEACAM1, CEACAM4, CEBPB, CEBPD, CELF2, CELSR1, CENPH, CEP57L1, CEP70, CEP72, CFAP44, CFAP45, CFAP58, CFAP92, CFL2, CHI3L1, CHKA, CHML, CHRNA10, CHST15, CHST7, CLCN4, CLEC4E, CMPK1, CMPK2, CMTM8, CNKSR2, CNR2, CNST, CNTNAP2, COBLL1, COL18A1, COL4A3, COL7A1, COL9A2, CPM, CPPED1, CPQ, CPSF6, CPT1B, CR2, CRACDL, CREBL2, CRISPLD2, CSF3R, CSRNP1, CUBN, CXCL10, CXCL16, CXCL8, CXCR1, CYB5R5, CYP4V2, CYREN, DAAM2, DACT1, DAPK2, DBNDD1, DCAF16, DCHS1, DCUN1D4, DDHD2, DDI2, DDIT4, DDX60, DENND11, DENND3, DENND5B, DGAT2, DHRS12, DHRS9, DHX34, DIMT1, DIP2C, DNAAF10, DNAAF2, DNAH17, DNAJB5, DNAJC10, DNASE1L3, DOC2B, DOCK7, DOCK9, DPEP2, DPH5, DPP4, DPYSL4, DRC8, DRICH1, DTX1, DUSP1, DYNC2I1, DYNLT3, DYRK2, DYSF, E2F5, EBF1, ECHDC3, EDAR, EEF1AKMT2, EEF1B2, EEIG1, EFCAB12, EGLN2, EID1, EID2, EIF2AK2, EIF3J, ELMO2, EML6, ENTPD2, EPHA4, EPHB1, EPHX2, EPSTI1, ERCC8, ERGIC1, ERLIN1, ETV7, EXD2, EXTL3, F12, FAM117B, FAM153A, FAM171A1, FAM216A, FAM3C, FAM53C, FANCA, FAR2, FBLN7, FBXL16, FBXO2, FBXO6, FCER1A, FCGR1A, FCGR3A, FCGR3B, FCRL1, FCRL2, FCRL6, FCRLA, FFAR2, FGD3, FGR, FHIT, FIGNL1, FKBP5, FKBP9, FKTN, FLT1, FLT3, FMNL2, FOXO1, FOXRED2, FPR1, FRA10AC1, FRAT1, FRMD3, FSD1, FUT8, FXYD7, G6PD, GAA, GAB2, GABARAP, GABPB2, GALNT14, GAS7, GATM, GBA1, GBP1, GBP2, GBP4, GBP5, GBP6, GCFC2, GCNT2, GCNT4, GCSAM, GFOD1, GGTA1, GHRL, GLI1, GLT1D1, GMIP, GNB5, GNG11, GNS, GOLT1B, GPA33, GPAM, GPATCH11, GPER1, GPR108, GPR141, GPR183, GPRASP1, GRAMD1A, GRAMD1B, GRB10, GRIN3A, GRINA, GRPEL2, GSN, GTF3C4, GTPBP3, H2BC12, H2BC5, H2BC8, H4C5, H4C8, HABP4, HACE1, HAL, HAS1, HAUS4, HBZ, HCLS1, HDAC9, HELZ2, HEMGN, HERC5, HEY1, HHAT, HLA-B, HLA-C, HLA-DOA, HLA-E, HLA-G, HNRNPA1L2, HNRNPH1, HOMER2, HOOK1, HPCAL4, HRH2, HROB, HSF2, ICAM3, ID3, IDUA, IFI16, IFI44, IFI44L, IFIH1, IFIT1, IFIT2, IFIT3, IFIT5, IFITM1, IFITM2, IFITM3, IFNLR1, IFT56, IFT80, IKBKG, IL13RA1, IL18R1, IL18RAP, IL1R2, IL7R, IMMP1L, IMMP2L, IMPDH1, INHBB, INKA2, INPP4B, INPP5D, INPP5F, IQCN, IRAG1, IRAK3, IRF1, IRF2BP2, IRF4, IRF9, ISG20, ISL2, ITGA3, ITGA5, ITGA6, ITGA7, ITGAD, ITGAX, ITGB3BP, ITPK1, ITPKC, ITPRIP, JAM3, JDP2, KALRN, KANTR, KBTBD8, KCNB1, KCND1, KCNE1, KCNJ15, KCNMA1, KCNN4, KDM4B, KIAA0319L, KIAA0513, KICS2, KIF27, KIF5C, KIR2DL1, KIR2DL3, KIR2DS4, KIR3DL1, KIR3DL2, KLF8, KLHL14, KLHL21, KLHL3, KLRD1, KNSTRN, KPNA5, KRIT1, KRR1, LAMA5, LAMC1, LAMP3, LAP3, LAPTM4B, LARGE2, LBH, LCN8, LCORL, LEF1, LGALS9, LGMN, LILRA2, LILRA4, LILRB3, LILRB5, LIMK2, LINGO3, LIPM, LIPN, LIPT1, LMO7, LMTK1, LNX2, LOC122455342, LOC400499, LPAR1, LPAR2, LRCH4, LRG1, LRIG1, LRP10, LRRC25, LRRN3, LRWD1, LSR, LTB4R, LTBP3, LTK, LXN, LY6G5B, LYPLAL1, LYRM7, MACROD2, MACROH2A2, MAD2L1, MAGEF1, MAL, MALT1, MAN1C1, MAN2A2, MAOA, MAP3K21, MAP3K3, MAP4K3, MAPDA, MAPKAPK2, MARCHF9, MAST3, MAST4, MBD6, MBLAC2, MBNL2, MBOAT7, MCEE, MCF2L, MED21, MED25, MEF2C, MFHAS1, MGAT3, MICAL1, MICAL3, MINDY1, MIX23, MKNK1, MLKL, MLLT3, MMP25, MMP28, MMP9, MOB3B, MORC4, MOSMO, MPZL1, MRFAP1L2, MRTFB, MS4A1, MSANTD3, MTCL2, MTMR3, MTX1, MTX2, MTX3, MVP, MX1, MX2, MYADM, MYC, MYO15B, MYO1F, MYO7B, N4BP3, NADK, NAP1L1, NAP1L3, NAPA, NAV1, NBEAL2, NBPF15, NCF1, NDRG2, NDUFAF2, NDUFAF4, NDUFC2, NEDD9, NEFL, NELL2, NFAM1, NFXL1, NIBAN3, NIPA1, NIPAL2, NKD1, NLRC4, NLRC5, NLRP6, NMD3, NME8, NMI, NMT2, NOD2, NOG, NPR2, NR1D1, NR1D2, NR2C1, NR3C2, NRDC, NREP, NSFL1C, NT5DC4, NT5E, NTNG2, NUBPL, NUCB1, NUDCD2, NUDT16, NUP35, OAS3, OASL, OBSCN, OLAH, ORAI2, ORM1, ORM2, OS9, OSBPL10, OSGEPL1, OVGP1, P2RY10, P2RY13, P3H3, PAIP2B, PALS2, PAM16, PANX2, PAPSS1, PAQR6, PARM1, PARP14, PARP9, PASK, PATJ, PAWR, PAX5, PCBP3, PCDH9, PDCD1LG2, PDE4D, PDE4DIP, PDE7A, PDE8A, PDIK1L, PDK3, PDLIM7, PDP2, PDZK1IP1, PEAK3, PER1, PER3, PFKFB2, PFKFB4, PGD, PGGHG, PGM2L1, PGS1, PHC2, PHF24, PHLDA1, PHOSPHO1, PIK3C2B, PILRA, PISD, PKIA, PKIG, PLA2G12A, PLAG1, PLAUR, PLBD1, PLCE1, PLCL1, PLD4, PLEKHB1, PLEKHG1, PLEKHG5, PLIN4, PLIN5, PLPPR2, PLSCR1, PLXNA1, PLXNA2, PLXNA3, PMEPA1, PML, PNOC, POLB, POLR2M, POU6F1, PPL, PPM1F, PPP1R14B, PPP1R15A, PRAG1, PREX1, PRKCA, PRKCZ, PRKD2, PRMT5, PRR33, PRRT1, PRXL2A, PSIP1, PSTPIP2, PTAFR, PTK2, PTPRK, QSOX1, QSOX2, QTGAL, RAB24, RAB30, RAB36, RAB3D, RAB43, RAB4B, RADX, RALB, RALGAPA2, RALGPS2, RAP1GAP, RAPGEF6, RARA, RASGEF1A, RASGRF2, RASGRP4, RBCK1, RBM26, RBPMS2, RCAN3, RCN3, RDH5, REC8, REM2, REPS2, RFX2, RFX7, RFXAP, RGCC, RGL2, RGMB, RHBDF2, RHOBTB2, RIC3, RIGI, RIN3, RIPK3, RIPOR2, RMI2, RNASE3, RNF122, RNF157, RNF175, RNF213, RNF217, RNF31, RPGRIP1, RPL21, RPL22, RPL35A, RPL39, RPL7, RPL9, RPS3A, RPS6KA1, RPS7, RRP15, RSAD2, RSL24D1, RSPH14, RTF2, RTKN2, SALL2, SAMD9L, SAPCD2, SAT1, SAV1, SBNO2, SCAMP5, SCART1, SDK2, SDR42E1, SEC61A2, SECTM1, SEL1L3, SELL, SELPLG, SEMA4A, SEPTIN4, SERPINA1, SERPING1, SERTAD2, SESN3, SGCB, SGK1, SH2D3C, SH3PXD2A, SH3RF1, SH3YL1, SHISA4, SHISA5, SHKBP1, SIGLEC14, SIPA1L1, SIPA1L2, SIRPB1, SIRPB2, SIRPD, SLA, SLAMF8, SLC11A1, SLC16A3, SLC18B1, SLC1A3, SLC22A14, SLC25A36, SLC29A2, SLC31A2, SLC33A1, SLC35E3, SLC36A1, SLC39A10, SLC39A8, SLC43A2, SLC44A2, SLC45A4, SLC49A3, SLC4A10, SLC5A9, SLC68A1, SLC7A6, SLC9A8, SLC9B2, SLCO3A1, SMAP2, SMPDL3B, SMTNL1, SNX22, SNX32, SOCS1, SOFU1, SORT1, SOX4, SOX8, SP110, SP140, SPAG16, SPATA6, SPATS2L, SPDYE3, SPIB, SPIN3, SPTLC2, SPX, SRGAP2, SRGAP2B, SRGAP2C, SRGAP3, SRSF8, ST6GALNAC2, STAT1, STAT2, STIMATE-MUSTN1, STRBP, STS, STXBP4, SUN1, SUSD2, SUSD3, SVIP, SWAP70, SYNJ2BP, SYNPO, SYTL3, TAF4B, TAF9B, TAGLN2, TAMALIN, TAP1, TAP2, TBC1D12, TBC1D4, TBC1D9, TBKBP1, TBL1XR1, TBX6, TBXAS1, TCEA1, TCF4, TCF7, TCIRG1, TEC, TEKTIP1, TESK2, TEX30, THAP2, THBS3, THNSL1, TIAM1, TIGD3, TKT, TLE2, TLR2, TLR5, TMA16, TMCC3, TMEM140, TMEM156, TMEM204, TMEM245, TMEM25, TMEM267, TMEM272, TMEM88, TMIGD3, TMLHE, TMPRSS13, TMT1B, TMTC2, TMUB2, TNFAIP6, TNFRSF13C, TNFRSF25, TNFSF10, TNFSF13, TNFSF14, TNK1, TNNT1, TOGARAM2, TOR1B, TP53I11, TPD52, TPST1, TPT1, TRABD2A, TRAF4, TRAF5, TRAFD1, TRANK1, TRAPPC14, TREM1, TREML2, TRIM2, TRIM21, TRIM22, TRIM25, TRIM27, TRIM5, TRIP10, TRMT10A, TRMT13, TRMT5, TROAP, TRPV4, TRUB1, TSC22D3, TSGA10, TSHZ2, TSPAN14, TSPAN18, TSPAN3, TSPEAR, TSPOAP1, TSPYL1, TTC12, TTC3, TTC32, TTC39C, TTLL4, TUBGCP5, TUFT1, TWNK, TWSG1, TXNDC12, TXNIP, TYW1, UBA2, UBE2L6, UNC13D, UPF1, UPF3A, USB1, USP18, UTP25, VAMP4, VMP1, VPS9D1, VSIG1, VSIG4, VSIR, WARS1, WAS, WDR36, WDR43, WDR89, WIPI1, WNT10A, WNT7A, XAF1, XKR8, XPO4, XPO6, YIPF3, YPEL4, ZBED3, ZBP1, ZBTB10, ZBTB16, ZBTB24, ZBTB25, ZBTB5, ZC2HC1A, ZC3H12D, ZC3H8, ZC3HAV1, ZCCHC18, ZCCHC2, ZDBF2, ZDHHC11B, ZDHHC18, ZDHHC19, ZDHHC23, ZFAND1, ZFHX3, ZFP14, ZFP28, ZFP30, ZFP62, ZIK1, ZMAT3, ZMYND15, ZNF10, ZNF121, ZNF175, ZNF22, ZNF248, ZNF253, ZNF256, ZNF268, ZNF283, ZNF329, ZNF331, ZNF354B, ZNF382, ZNF395, ZNF420, ZNF432, ZNF461, ZNF470, ZNF485, ZNF502, ZNF507, ZNF529, ZNF532, ZNF546, ZNF558, ZNF563, ZNF566, ZNF568, ZNF569, ZNF583, ZNF597, ZNF605, ZNF626, ZNF646, ZNF697, ZNF708, ZNF717, ZNF736, ZNF738, ZNF780B, ZNF837, ZNF84, ZNF880, ZNF891, ZNFX1, ZSCAN12, ZSWIM8, ZXDB

Column: Table_9.xlsx-ChEA_GPA_AND_MPA_ACTIVE_VS_REMI-simpleName
Caption: Several pleiotropic transcription factors including ELF1, CREB1, FLI1, MYC, NFYB, PML were detected ( **Supplementary Table 9**)  Transcription factors predictive of regulating the active disease gene expression signature according to the X2K Web based transcription factor enrichment analysis  Click here for additional data file
Genes (93): AR, ATF2, ATF3, BCL3, BCLAF1, BHLHE40, BRCA1, CBX3, CEBPB, CEBPD, CHD1, CREB1, CTCF, E2F1, E2F4, E2F6, EGR1, ELF1, ERG, ESR1, ETS1, EZH2, FLI1, FOS, FOSL2, FOXA1, FOXA2, FOXM1, FOXP2, GABPA, GATA1, GATA2, HDAC2, HNF4A, IRF1, IRF3, IRF8, KAT2A, KLF4, MAX, MYC, MYOD1, NANOG, NELFE, NFE2L2, NFIC, NFYA, NFYB, NR2C2, NRF1, PBX3, PML, POU5F1, PPARD, PPARG, RAD21, RCOR1, RELA, REST, RFX5, RUNX1, SALL4, SIN3A, SIX5, SMAD4, SMC3, SOX2, SP1, SP2, SPI1, SRF, STAT3, STAT5A, SUZ12, TAF1, TAF7, TCF3, TCF7L2, TP53, TP63, TRIM28, UBTF, USF1, USF2, VDR, YY1, ZBTB33, ZBTB7A, ZC3H11A, ZEB1, ZKSCAN1, ZMIZ1, ZNF384

Column: Table_12.xlsx-Sheet_1-Gene_name
Caption: were differentially expressed between these two groups of patients ( Supplementary Figure 4A , **Supplemental Table 12**)  Differentially expressed genes resulted from the comparison of the whole blood transcriptome of anti-MPO+ve versus anti-PR3+ve patients  Click here for additional data file
Genes (123): ABAT, ABR, ACACB, ACO1, ACP3, ACTN1, ACTN4, ADCY7, AGPAT4, ALAS1, ALPK3, ANPEP, APBB1IP, AQP1, ARHGEF11, ARSB, ASCC2, ATXN2L, BCDIN3D, BCL2L1, C3, CADM4, CAPN5, CARM1, CATSPER2, CCL23, CCNH, CHERP, CNR2, CRISPLD2, CWF19L1, DMTN, DRAXIN, ENC1, EPB41, EXOG, FADS2, FBXO7, FOXO4, GGH, GNRH1, GPR146, GRN, HELZ2, HLA-DQA1, IFI27, IFIT1, IFIT3, IGF2R, INCENP, IQCE, KBTBD6, KEL, KIR2DL1, KSR1, LILRA1, MAP1A, MCOLN2, MED12, MERTK, MICAL2, MRPL30, MT-ND5, MYH9, MYO18A, MYOM2, NADK, NCSTN, NFE2L1, NFIX, NLRP2, NOMO2, NPRL3, NSD1, NT5DC4, NT5E, NUP43, OR2W3, PEAR1, PLPP5, POLR2A, PRORP, PRRC2A, PTCH1, RALBP1, RAP1GAP, RNF123, RNF169, RNF31, RNF40, RPS3A, RSAD2, SEMA4A, SERPING1, SF3A1, SH2D3C, SIRT5, SLC38A5, SLC6A8, SLC7A5, SMARCC2, SMIM24, SP2, SPINT1, SULF2, TAMM41, TGFB1I1, TIMM8B, TLN1, TMPPE, TNRC18, TRANK1, TUBA1C, VPS29, VWA7, VWCE, WDFY4, WDTC1, XAF1, ZCCHC2, ZNF248, ZNF319, ZNF512
